Source: Rummagene, which extracts columns of genes from supplementary tables. Genes are given as human symbols even where the study used another organism, and not in the table's order.

Genes (980): ABCA1, ABCB1, ABCC4, ABCC5, ABCG1, ABHD3, ABR, ABTB2, ABTB3, ACSL4, ACSM1, ACSM3, ACTB, ACTG1, ACTN1, ADAM28, ADAMTS3, ADARB1, ADGRE2, ADGRE5, AFF2, AFF3, AHCYL2, AHNAK, AHR, AIG1, AKAP12, AKAP13, AKR1C3, ALCAM, ALDH1A1, ALDH2, ALOX5, ALOX5AP, AMMECR1, ANGPT1, ANGPT2, ANKRD6, ANLN, ANP32E, ANTXR2, ANXA1, ANXA2, AOAH, AP1S3, APBA2, APOC1, APOC2, APOLD1, APP, AREG, ARHGAP10, ARHGAP11A, ARHGAP11B, ARHGAP21, ARHGAP25, ARHGAP26, ARHGAP32, ARHGAP6, ARHGEF12, ARID5B, ARL15, ARL6IP1, ASAP1, ASPM, ATAD2, ATAD5, ATF3, ATF7IP2, ATP10A, ATP10D, ATP11A, ATP2B1, ATP2C1, ATP5IF1, ATP5MC1, ATP5MC3, ATP8B4, AUTS2, AZU1, BACE2, BACH2, BAHCC1, BARD1, BASP1, BBS9, BCAR3, BCL2, BEX1, BHLHE40, BID, BIRC5, BLM, BLVRB, BMP2K, BOLA3, BRCA1, BRCA2, BRIP1, BTG2, BUB1, BUB1B, C12orf75, C1QBP, CA2, CABLES1, CACNA1D, CACNB2, CACYBP, CALCRL, CALM2, CALN1, CALR, CAMK1, CAMK1D, CAMKMT, CARD11, CARMIL1, CASK, CAST, CAT, CCDC112, CCDC200, CCDC50, CCDC7, CCNB2, CCND3, CCSER1, CCT5, CCT6A, CD44, CD48, CD52, CD63, CD69, CD74, CD83, CDC42BPA, CDC45, CDC6, CDCA4, CDCA5, CDK15, CDK4, CDKN1C, CDKN2D, CDKN3, CDR2, CDT1, CEBPA, CEBPB, CELF2, CENPE, CENPF, CENPH, CENPK, CENPM, CENPN, CENPP, CENPU, CENPW, CENPX, CEP126, CEP128, CEP152, CHAF1A, CHEK1, CHRM3, CHST11, CIITA, CIP2A, CIT, CITED2, CITED4, CKB, CKS1B, CKS2, CLC, CLEC11A, CLEC12A, CLSPN, CLU, CNKSR3, CNR2, CNRIP1, COBLL1, COL24A1, COL5A1, COLGALT2, CORO1A, COTL1, CPA3, CPPED1, CPQ, CPVL, CRACD, CRADD, CREB5, CRIM1, CRIP1, CRPPA, CSF1, CSF2RB, CSF3R, CSKMT, CST3, CST7, CTDSPL, CTNNAL1, CTNNBL1, CTSG, CTSZ, CXCL8, CXCR4, CYB5D2, CYBA, CYP7B1, CYTH3, CYTL1, DAAM1, DAB1, DACH1, DAD1, DAPP1, DCLK2, DDI2, DDIT4, DENND1A, DEPTOR, DGKD, DHFR, DHRS3, DHRS9, DIAPH2, DIAPH3, DISC1, DLC1, DLG2, DNA2, DNAH14, DNAJC6, DNAJC9, DNMT1, DNPH1, DOCK1, DOCK10, DOCK3, DOCK5, DPH6, DPP10, DSCC1, DST, DTL, DTWD2, DTYMK, DUSP1, DUSP6, DUT, DYNC2H1, DYNLL1, E2F1, ECE1, ECT2, EEF1B2, EEPD1, EGR1, EIF3A, EIF5A, ELL2, ELMO1, ELOVL6, ELOVL7, ELP4, EMILIN2, EMP3, ENPP2, ENPP3, EPB41L2, EPSTI1, EPX, EREG, ERG, ESR1, ETV3, ETV6, EVI5, EXO1, EXOC6B, EXT1, FABP5, FAM107B, FAM13A, FAM178B, FANCA, FANCC, FANCD2, FANCI, FBXL13, FBXL20, FBXO5, FBXW7, FCER1A, FCER1G, FCGRT, FCHSD2, FECH, FEN1, FER, FERMT3, FGD4, FGFR1, FHIT, FIGN, FKBP4, FLT3, FNDC3B, FOS, FOSB, FOSL1, FOSL2, FOXM1, FOXO1, FREM1, FRY, FTH1, FXN, FYB1, GADD45A, GADD45B, GALC, GALNT3, GAPDH, GATA1, GATA2, GCNT2, GINS2, GLOD5, GLRX, GLRX5, GLUL, GMNN, GMPR, GNAI1, GNG2, GNG7, GPAT3, GPC6, GPHN, GPR183, GRAMD1B, GRAP2, GRB10, GRK3, GSN, GSTP1, GTSE1, GYPC, H1-0, H1-10, H1-2, H1-3, H1-4, H1-5, H2AC11, H2AC12, H2AC14, H2AC16, H2AC17, H2AC20, H2AC6, H2AX, H2AZ1, H2BC11, H2BC9, H3-3B, H3C10, H3C2, H3C4, H3C7, H3C8, H4C3, HAVCR2, HBB, HCST, HDAC9, HDC, HDX, HEBP1, HELLS, HERPUD1, HES6, HGF, HIP1, HIVEP3, HLA-DPA1, HLA-DPB1, HLA-DRA, HLA-DRB1, HLTF, HMBS, HMGA1, HMGB1, HMGB2, HMGN2, HMGN5, HNRNPA2B1, HNRNPAB, HNRNPLL, HPGD, HPGDS, HSP90AA1, HSP90AB1, HSP90B1, HSPA1A, HSPA5, HSPA8, HSPD1, HSPE1, HSPH1, ID2, IER2, IER3, IFI27, IFI6, IFIT1, IFIT3, IFITM3, IGFBP2, IGFBP7, IGLL1, IKZF2, IL1B, IL1RAP, IL33R, IL7, IMMP2L, INPP4B, IPCEF1, IQCH, IRF1, ISG15, ISOC2, ITGA2B, ITGA9, ITGB2, ITGB8, ITM2C, ITPR2, JAM3, JAZF1, JUN, JUNB, KCNH2, KCNK6, KCNQ5, KCTD1, KEL, KHDRBS2, KIAA0825, KIAA1328, KIAA1958, KIF11, KIF14, KIF15, KIF20B, KIT, KLF1, KLF2, KLF6, KLHL13, KNL1, KSR1, KYNU, L3MBTL4, LAT, LCP1, LDHA, LDLRAD3, LDLRAD4, LEF1, LEPR, LGALS1, LIG1, LIN7A, LITAF, LMNA, LMNB1, LMO4, LPCAT3, LRIG1, LRMDA, LRRC75A, LRRC8C, LSP1, LST1, LTBP1, LXN, LYAR, LYN, LYZ, MACC1, MAD2L1, MAFF, MAK, MALRD1, MALT1, MAML2, MAN1A1, MANF, MAP2K1, MAP2K2, MAP3K8, MARCHF3, MARCKS, MARCKSL1, MAST4, MASTL, MBOAT2, MCL1, MCM3, MCM4, MCM5, MCM6, MCM7, MCTP1, MCTP2, MDM2, MECOM, MED12L, MEF2A, MEF2C, MEIS1, MELK, MGST1, MICAL2, MICOS10, MIF, MIMS2, MINPP1, MITF, MKI67, MLLT3, MMS22L, MND1, MOB1B, MOB3B, MOK, MPC2, MPO, MPP7, MPST, MRPL12, MRPS34, MS4A2, MS4A3, MS4A4E, MT-CO2, MT-CO3, MT-ND5, MT1X, MT2A, MTCL1, MTHFD1L, MTSS1, MYADM, MYBL2, MYC, MYH10, MYO16, MYO1D, MYO1F, MZB1, NAA38, NAALADL2, NAMPT, NASP, NAV1, NBEA, NCAPG, NCAPG2, NCAPH, NDC1, NDC80, NDFIP2, NDUFS5, NEDD4L, NEDD9, NEGR1, NEK10, NEK11, NFIA, NFIL3, NFKB1, NFKBIA, NFKBIZ, NHSL1, NIBAN1, NKAIN2, NKG7, NME1, NME4, NMNAT3, NOP10, NPW, NR4A1, NR4A2, NR4A3, NRGN, NUCKS1, NUCLEOLIN, NUF2, NUSAP1, OASL, OAT, ODC1, OPHN1, ORC1, ORC6, OSBPL3, OSBPL6, OTULINL, P2RY14, P2RY8, PA2G4, PAG1, PALM2AKAP2, PAM, PAPSS2, PARP8, PBX1, PCBP3, PCLAF, PCNA, PCSK5, PDE3A, PDE3B, PDE4D, PDE7A, PDE7B, PDGFD, PDIA6, PDLIM1, PDLIM5, PDZD2, PDZD8, PEAK1, PECAM1, PFN1, PHEX, PHGDH, PHTF1, PIEZO2, PIK3AP1, PIK3CD, PIK3R1, PIK3R5, PIP4K2A, PIP5K1B, PITPNC1, PKIA, PKM, PLAC8, PLAGL1, PLAUR, PLCB1, PLCB4, PLD1, PLEK, PLIN2, PLXDC2, PMAIP1, PNMT, POLA1, POLE, POLE2, POLQ, POLR2L, POU2F2, PPIA, PPIF, PPM1H, PPM1L, PPP1R12B, PPP1R16B, PPP1R9A, PRAG1, PRAM1, PRC1, PRDX1, PRDX2, PRELID1, PRG2, PRIM2, PRKAR2B, PRKCA, PRKCB, PRKCE, PRKDC, PRKG1, PRKG2, PRKN, PROM1, PRR11, PRSS57, PSTPIP2, PTGER3, PTH2R, PTK2, PTMA, PTMS, PTPRD, PTPRE, PTPRM, PTTG1, PUDP, QTMAN, RAB11FIP1, RAB27B, RAB32, RACGAP1, RAD51, RAD51AP1, RAD51B, RAN, RANBP1, RANBP17, RAP1GAP2, RAPGEF1, RASA3, RASAL2, RASGRP3, RBL1, RBPMS, RCAN3, RCSD1, REXO2, RFX2, RFX3, RFX8, RGCC, RGS1, RGS16, RGS18, RGS2, RHEX, RHOB, RIF1, RNASE2, RNASE3, RNF130, RNF220, RPL22L1, RPS6KA5, RRM1, RRM2, RTTN, RUNX2, RUNX3, RYR3, S100A10, S100A11, S100A4, S100A6, SACK1D, SACK1F, SAE1, SAMD12, SAMHD1, SAMSN1, SAT1, SBF2, SDF2L1, SEC24D, SEL1L3, SELL, SEMA3C, SEMA4D, SERPINB1, SERPINB8, SERPINB9, SERPINE2, SFMBT2, SGIP1, SGPP1, SH3BGRL3, SHCBP1, SIPA1L1, SKAP1, SKI, SLC12A6, SLC14A1, SLC15A4, SLC22A15, SLC24A3, SLC2A1, SLC2A13, SLC2A14, SLC2A3, SLC38A1, SLC39A11, SLC39A8, SLC40A1, SLC43A2, SLC44A1, SLC66A2, SLC7A11, SLC7A5, SLC9A9, SLCO3A1, SMC1A, SMC2, SMC4, SMIM1, SMIM14, SMIM24, SMYD3, SNCA, SNRPG, SNTB1, SOD1, SORBS1, SORL1, SOS1, SOX4, SPC25, SPECC1, SPI1, SPINK2, SPIRE1, SPRED1, SPRED2, SRGAP3, SRGN, SRM, SSX2IP, ST3GAL6, ST8SIA6, STAT1, STAT4, STIL, STK33, STMN1, STON2, STXBP5, SUCLG2, SUMF1, SUPT16H, SUPT3H, SVIL, SYCP2L, SYNGR1, SYTL3, TACC3, TAF4B, TAFA2, TANC1, TANC2, TBC1D32, TCF4, TCF7L2, TDRD9, TENT5A, TESC, TEX14, TFDP1, TFPI, TFR2, TFRC, TGFB1, TGFBR2, THRB, TIAM1, TIMP1, TIMP3, TIPARP, TK1, TLE1, TLE4, TMEFF2, TMEM131L, TMEM141, TMEM14B, TMEM14C, TMEM164, TMEM63C, TMOD1, TMPO, TMSB10, TMSB4X, TNFAIP3, TNFAIP8, TNFRSF19, TNFRSF21, TNFSF13B, TNIK, TOMM40, TOP2A, TOX, TPI1, TPK1, TPM1, TPM4, TPSAB1, TPSB2, TPST1, TPX2, TRERF1, TRIB2, TRIM2, TRIM24, TSC22D3, TSPAN14, TSPAN5, TSPOAP1, TST, TTC27, TTC28, TTC7A, TTK, TTLL7, TTN, TUBA1A, TUBA1B, TUBA1C, TUBB, TUBB4B, TUBB6, TXK, TXNIP, TYMS, TYROBP, UBAC1, UBASH3B, UBE2C, UBE2E2, UBE2S, UGCG, UGGT2, UHRF1, UNG, UROD, VASP, VCL, VEGFA, VIM, VWDE, WDFY3, WDHD1, WDR62, WDR76, WNT5B, WRN, WT1, WWC2, WWOX, XKR6, XRCC2, YBX1, ZBTB16, ZBTB20, ZC3H12B, ZC4H2, ZCCHC7, ZEB1, ZEB2, ZFP36, ZFP36L1, ZFP36L2, ZFYVE28, ZGRF1, ZHX3, ZMYND8, ZNF331, ZNF367, ZNF385D, ZNF438, ZNF704, ZNF804A, ZSWIM5, ZWINT
Column: 41588_2026_2751_MOESM4_ESM.xlsx-Table_S23_-_DEA_EBM_IFNa_Active-Supplementary_Table_23_Differential_Gene_Expression_Analysis_-_IFNa-treated_MUT_vs_IFNa-treated_WT

Genes (994): ABCA1, ABCB1, ABCB9, ABCC4, ABCC5, ABCG1, ABHD3, ABTB3, ACSL4, ACSM1, ACSM3, ACTB, ACTG1, ACTN1, ADAM28, ADAMTS3, ADARB1, ADD2, ADGRE2, ADGRE5, AFF2, AFF3, AGAP1, AHCYL2, AHNAK, AHR, AHSP, AIG1, AKAP13, AKAP19, AKAP6, AKR1C1, AKR1C3, ALCAM, ALDH1A1, ALDH2, AMMECR1, ANGPT1, ANGPT2, ANK1, ANKH, ANLN, ANP32E, ANTXR2, ANXA1, ANXA2, AOAH, APBA2, APOC1, APOE, APOLD1, APP, ARHGAP10, ARHGAP11A, ARHGAP11B, ARHGAP21, ARHGAP25, ARHGAP26, ARHGAP32, ARHGAP42, ARHGEF12, ARL15, ARL6IP1, ASAP1, ASF1B, ASPM, ATAD2, ATAD5, ATF3, ATF7IP2, ATP10A, ATP11A, ATP2B1, ATP2C1, ATP5IF1, ATP5MC1, ATP5MC3, ATP7B, ATP8B4, AURKA, AURKB, AUTS2, BACE2, BACH2, BANK1, BARD1, BASP1, BBS9, BCL2, BEX1, BHLHE40, BID, BIRC5, BLM, BLVRB, BMP2K, BOLA3, BRCA1, BRCA2, BRIP1, BTG2, BUB1, BUB1B, C12orf75, C16orf95, C1QBP, CA1, CA2, CABLES1, CACNB2, CACYBP, CALM2, CALN1, CALR, CAMK1D, CAMKMT, CARD11, CARMIL1, CASK, CAST, CAT, CAVIN2, CCDC112, CCDC150, CCDC200, CCDC50, CCDC7, CCNA2, CCNB1, CCNB2, CCND3, CCNE2, CCSER1, CCT5, CCT6A, CD36, CD40LG, CD44, CD52, CD63, CD69, CD74, CD83, CDC20, CDC25C, CDC42BPA, CDC42BPB, CDC45, CDC6, CDCA2, CDCA3, CDCA4, CDCA5, CDCA8, CDH1, CDK1, CDK4, CDKN2D, CDKN3, CDR2, CDT1, CEBPB, CELF2, CENPA, CENPE, CENPF, CENPH, CENPK, CENPM, CENPN, CENPP, CENPU, CENPW, CENPX, CEP126, CEP128, CEP152, CFD, CHAF1A, CHEK1, CHRM3, CHST11, CIB2, CIITA, CIP2A, CIT, CITED2, CITED4, CKAP2L, CKB, CKS1B, CKS2, CLCN4, CLEC11A, CLSPN, CLU, CMTM5, CMTM8, CNKSR3, CNRIP1, CNTNAP2, COBLL1, COCH, COL6A5, CORO1A, COTL1, CPA3, CPB1, CPED1, CPPED1, CPQ, CPVL, CRACD, CRADD, CRIP1, CRPPA, CSF1, CSF2RB, CSKMT, CST3, CTDSPL, CTNNAL1, CTNNBL1, CTSZ, CTTN, CXADR, CYB5D2, CYBA, CYP7B1, CYTH3, CYTL1, DAAM1, DAB1, DACH1, DAD1, DAPP1, DDI2, DDIT4, DENND1A, DEPDC1, DEPTOR, DFFB, DGKD, DHFR, DHRS3, DIAPH2, DIAPH3, DISC1, DIXDC1, DLC1, DLG2, DLGAP5, DNA2, DNAH14, DNAJA4, DNAJC6, DNAJC9, DNM3, DNMT1, DNPH1, DOCK10, DOCK5, DPH6, DPP10, DSCC1, DST, DTL, DTWD2, DTYMK, DUSP1, DUT, DYNC2H1, DYNLL1, E2F1, E2F8, ECE1, ECT2, EEF1B2, EEPD1, EIF3A, EIF5A, ELL2, ELMO1, ELOVL6, ELOVL7, ELP4, EMILIN2, EMP3, EPB41L2, EPB42, EPCAM, EPOR, EPSTI1, EREG, ERG, ESCO2, ETV3, ETV6, EVI5, EXO1, EXOC6B, EXT1, FAAH2, FABP5, FAM107B, FAM13A, FAM171A1, FAM178B, FAM89A, FANCA, FANCC, FANCD2, FANCI, FBXL13, FBXL20, FBXO5, FBXW7, FCER1A, FCGR2A, FCGRT, FCHSD2, FECH, FEN1, FER, FERMT3, FGD4, FHIT, FHL1, FIGN, FKBP4, FNDC3B, FOS, FOSB, FOSL1, FOXM1, FOXO1, FREM1, FRY, FTH1, FXN, FYB1, GAD1, GADD45A, GAL, GALC, GALNT14, GAPDH, GATA1, GATA2, GCNT2, GFI1B, GINS2, GLOD5, GLRX, GLRX5, GLUL, GMNN, GMPR, GNAI1, GNG2, GNG7, GP1BB, GPC5, GPC6, GPHN, GPR155, GRB10, GRK3, GRTP1, GSTP1, GTSE1, GYPC, H1-0, H1-10, H1-2, H1-3, H1-4, H1-5, H2AC11, H2AC12, H2AC13, H2AC14, H2AC16, H2AC17, H2AC20, H2AC6, H2AX, H2AZ1, H2BC11, H2BC9, H3-3B, H3C10, H3C2, H3C3, H3C4, H3C7, H3C8, H4C3, H4C8, HBA1, HBA2, HBB, HBD, HBQ1, HCST, HEBP1, HELLS, HERPUD1, HES6, HFM1, HIP1, HIVEP3, HJURP, HLA-DPA1, HLA-DPB1, HLA-DQB1, HLA-DRA, HLA-DRB1, HLTF, HMBS, HMGA1, HMGB1, HMGB2, HMGN2, HMGN5, HMMR, HNRNPA2B1, HNRNPAB, HNRNPLL, HOOK1, HPGDS, HSP90AA1, HSP90AB1, HSP90B1, HSPA1A, HSPA5, HSPA8, HSPD1, HSPE1, HSPH1, ID2, IER2, IFI27, IFI6, IFIT1, IFIT2, IFIT3, IFITM3, IGF2R, IGFBP2, IGFBP7, IGLL1, IKZF2, IL1B, IL1RAP, IL7, IMMP2L, INCENP, INPP4B, IPCEF1, IQCH, IRF1, ISG15, ISOC2, ITGA2B, ITGA9, ITGB2, ITM2C, ITPR2, JAZF1, JUN, JUNB, KCNH2, KCNQ5, KCTD1, KEL, KHDRBS2, KIAA0825, KIAA1328, KIAA1958, KIF11, KIF14, KIF15, KIF18B, KIF20B, KIF23, KIF2C, KIF4A, KIFC1, KIT, KLF1, KLF6, KLHL13, KNL1, KSR1, KYNU, L3MBTL4, LAMA2, LAT, LCA5, LCP1, LDHA, LDLRAD3, LDLRAD4, LEF1, LEPR, LGALS1, LHFPL6, LIG1, LITAF, LMNA, LMNB1, LMO4, LPCAT3, LRIG1, LRMDA, LRRC75A, LRRC8C, LSP1, LST1, LTBP1, LXN, LYAR, LYN, LYZ, MACC1, MAD2L1, MAFF, MAK, MALRD1, MALT1, MAN1A1, MANF, MAP2K1, MAP2K2, MAP3K8, MARCHF3, MARCKS, MARCKSL1, MAST4, MASTL, MBOAT2, MCL1, MCM10, MCM3, MCM4, MCM5, MCM6, MCM7, MCTP1, MCTP2, MDM2, MECOM, MED12L, MEF2A, MEF2C, MEIS1, MELK, MGST1, MICAL2, MICOS10, MIF, MIMS2, MINPP1, MIPOL1, MITF, MKI67, MLLT3, MMS22L, MND1, MOB1B, MOB3B, MOK, MPC2, MPO, MPP7, MPST, MRPL12, MRPS34, MT-CO2, MT-CO3, MT-ND5, MT1E, MT1X, MT2A, MTCL1, MTHFD1L, MTSS1, MXD3, MYADM, MYBL2, MYC, MYH10, MYL4, MYO16, MYO1D, MYO1F, NAA38, NAALADL2, NAMPT, NASP, NCAPG, NCAPG2, NCAPH, NCS1, NDC1, NDC80, NDFIP2, NDUFS5, NECAB1, NEDD4L, NEGR1, NEK2, NFIA, NFIL3, NFKB1, NFKBIA, NFKBIZ, NHSL1, NIBAN1, NKAIN2, NLGN1, NME1, NME4, NMNAT3, NMU, NOP10, NOS1AP, NPW, NR4A1, NR4A2, NUCKS1, NUCLEOLIN, NUF2, NUP62CL, NUSAP1, OASL, OAT, ODC1, OPHN1, ORC1, ORC6, OSBPL3, P2RY14, P2RY8, PA2G4, PAG1, PALM2AKAP2, PAM, PARD3, PARD3B, PARP8, PBK, PBX1, PCLAF, PCNA, PDE3B, PDE4D, PDE7A, PDGFD, PDIA6, PDLIM1, PDLIM5, PDZD2, PDZD8, PEAK1, PECAM1, PFN1, PHTF1, PIEZO2, PIK3AP1, PIK3CD, PIK3R1, PIP4K2A, PIP5K1B, PITPNC1, PKIA, PKLR, PKM, PLAC8, PLAGL1, PLCB1, PLCB4, PLD1, PLEK, PLEKHG1, PLIN2, PLK1, PLS1, PLXDC2, PMAIP1, PNMT, POLA1, POLE, POLE2, POLQ, POLR2L, PPIA, PPIF, PPM1H, PPM1L, PPP1R12B, PPP1R14A, PPP1R16B, PPP1R9A, PRC1, PRDX1, PRDX2, PRELID1, PRIM2, PRKAR2B, PRKCB, PRKCE, PRKDC, PRKG1, PRKG2, PRKN, PRR11, PRR16, PRSS57, PRTFDC1, PSD3, PSTPIP2, PTH2R, PTK2, PTMA, PTMS, PTPRD, PTTG1, PUDP, QTMAN, RAB11FIP1, RAB27B, RAB32, RACGAP1, RAD51, RAD51AP1, RAD51B, RAN, RANBP1, RANBP17, RAP1GAP2, RAPGEF1, RASA3, RASAL2, RBL1, RBPMS2, RCAN3, RCSD1, REXO2, RFESD, RFX2, RFX3, RGCC, RGS18, RGS2, RHAG, RHEX, RHOB, RIF1, RIPOR3, RNASE1, RNF130, RNF220, RNLS, RPL22L1, RPS6KA5, RRM1, RRM2, RTTN, RUNX2, RUNX3, RXFP1, RYR3, S100A10, S100A11, S100A4, S100A6, SACK1D, SAE1, SAMD12, SAMHD1, SAMSN1, SAT1, SBF2, SCGB2B2, SCPEP1, SDF2L1, SEC24D, SEL1L3, SELENBP1, SEMA3C, SEMA4D, SERPINB1, SERPINB9, SERPINE2, SFMBT1, SFMBT2, SGPP1, SH3BGRL3, SHCBP1, SIPA1L1, SKA3, SKAP1, SKI, SLC12A6, SLC14A1, SLC15A4, SLC16A10, SLC16A9, SLC22A10, SLC22A15, SLC22A23, SLC24A3, SLC25A21, SLC2A1, SLC2A13, SLC2A14, SLC38A1, SLC39A11, SLC39A8, SLC40A1, SLC44A1, SLC4A4, SLC66A2, SLC7A5, SLC9A9, SLCO3A1, SMC1A, SMC2, SMC4, SMIM1, SMIM10, SMYD3, SNCA, SNRPG, SNTB1, SOD1, SORBS1, SORL1, SOS1, SOX4, SPC24, SPC25, SPECC1, SPI1, SPIRE1, SPRED1, SPRED2, SPTA1, SPTB, SRGN, SRM, SSX2IP, ST6GAL2, ST6GALNAC1, ST8SIA6, STARD9, STAT1, STAT4, STIL, STK33, STMN1, STON2, STXBP5, SUCLG2, SUMF1, SUPT16H, SUPT3H, SYCP2L, SYNGR1, TACC3, TAF4B, TAFA2, TANC1, TANC2, TBC1D32, TCF4, TCF7L2, TENT5A, TESC, TEX14, TFDP1, TFPI, TFR2, TFRC, TGFB1, TGFBR2, THRB, TIMP1, TIMP3, TIPARP, TK1, TLCD4, TLE1, TLE4, TMEFF2, TMEM117, TMEM131L, TMEM141, TMEM14B, TMEM14C, TMEM164, TMEM63C, TMOD1, TMPO, TMSB10, TMSB4X, TNFAIP3, TNFAIP8, TNFRSF21, TNFSF13B, TNIK, TOMM40, TOP2A, TOX, TPI1, TPK1, TPM1, TPM4, TPSAB1, TPSB2, TPST1, TPX2, TRERF1, TRIB2, TRIM24, TROAP, TSC22D3, TSPAN14, TSPAN5, TST, TTC27, TTC28, TTC7A, TTK, TUBA1A, TUBA1B, TUBA1C, TUBA4A, TUBB, TUBB2A, TUBB4B, TUBB6, TXK, TXNIP, TYMS, UBAC1, UBE2C, UBE2S, UBE2T, UGCG, UGGT2, UHRF1, UNG, UROD, VASP, VCL, VEGFA, VIM, VWDE, WDFY3, WDHD1, WDR62, WDR76, WIPF3, WRN, WWOX, XK, XKR6, XRCC2, YBX1, ZBTB16, ZBTB20, ZC4H2, ZCCHC7, ZEB1, ZEB2, ZFP36, ZFP36L1, ZFP36L2, ZFPM2, ZGRF1, ZHX3, ZMYND8, ZNF331, ZNF367, ZNF385D, ZNF438, ZNF704, ZNF804A, ZNF804B, ZSWIM5, ZWINT
Column: 41588_2026_2751_MOESM4_ESM.xlsx-Table_S23_-_DEA_EP_IFNa_Active-Supplementary_Table_23_Differential_Gene_Expression_Analysis_-_IFNa-treated_MUT_vs_IFNa-treated_WT

Genes (1063): ABCA1, ABCB1, ABCC4, ABCC5, ABCG1, ABHD17C, ABHD3, ABR, ABTB3, ACSL4, ACSM3, ACTB, ACTG1, ACTN1, ADAM28, ADAMTS6, ADARB1, ADGRE2, ADGRE5, ADGRG5, ADGRG6, AFF2, AFF3, AHCYL2, AHNAK, AHR, AIG1, AKAP13, AKAP19, AKR1C3, ALCAM, ALDH1A1, ALDH2, AMMECR1, ANGPT1, ANGPT2, ANKH, ANKRD6, ANLN, ANO5, ANP32E, ANTXR2, ANXA1, ANXA2, AOAH, AP1S3, APBB2, APOLD1, APP, AREG, ARHGAP10, ARHGAP11A, ARHGAP11B, ARHGAP21, ARHGAP25, ARHGAP26, ARHGAP31, ARHGAP32, ARID5B, ARL15, ARL4C, ARL6IP1, ASAP1, ASAP2, ASF1B, ASPM, ATAD2, ATAD5, ATF3, ATF7IP2, ATP10A, ATP10D, ATP11A, ATP2B1, ATP2C1, ATP5IF1, ATP5MC1, ATP5MC3, ATP8B4, AURKB, AUTS2, AVP, AXL, AZU1, BAALC, BACH2, BAHCC1, BANK1, BARD1, BASP1, BBS9, BCAR3, BCL2, BEX1, BHLHE40, BID, BIRC5, BLM, BLVRB, BMP2K, BOLA3, BRCA1, BRCA2, BRIP1, BTG2, BUB1, BUB1B, C12orf75, C1QBP, C1QTNF4, CABLES1, CACNA1D, CACNB2, CACNB4, CACYBP, CALCRL, CALM2, CALN1, CALR, CAMK1D, CAMKMT, CARD11, CARMIL1, CASK, CAST, CAT, CAVIN2, CCDC112, CCDC150, CCDC200, CCDC50, CCDC7, CCNA2, CCNB1, CCNB2, CCND3, CCNE2, CCSER1, CCT5, CCT6A, CD44, CD48, CD52, CD63, CD69, CD74, CD79B, CD83, CD9, CDC42BPA, CDC45, CDC6, CDCA2, CDCA4, CDCA5, CDCA8, CDH2, CDK1, CDK4, CDKN1A, CDKN1C, CDKN2D, CDKN3, CDR2, CDT1, CEBPA, CEBPB, CEBPD, CELF2, CENPA, CENPE, CENPF, CENPH, CENPK, CENPM, CENPN, CENPP, CENPU, CENPW, CENPX, CEP112, CEP126, CEP128, CEP152, CFD, CHAF1A, CHEK1, CHRM3, CHST11, CIITA, CIP2A, CIT, CITED2, CITED4, CKB, CKS1B, CKS2, CLDN10, CLEC11A, CLEC12A, CLEC7A, CLSPN, CLU, CMTM8, CNKSR3, COBLL1, COCH, COL24A1, CORO1A, COTL1, CPA3, CPED1, CPPED1, CPQ, CPVL, CRACD, CRADD, CREB5, CRHBP, CRIM1, CRIP1, CRPPA, CRYBG1, CSF2RA, CSF3R, CSKMT, CST3, CST7, CTDSPL, CTNNAL1, CTNNBL1, CTSG, CTSZ, CUBN, CXCL2, CXCR4, CYB5D2, CYBA, CYP7B1, CYRIA, CYTH3, CYTH4, CYTL1, DAAM1, DAB1, DACH1, DAD1, DAPP1, DCLK2, DDI2, DDIT4, DENND1A, DEPTOR, DFFB, DGKD, DGKH, DHFR, DHRS3, DIAPH2, DIAPH3, DISC1, DIXDC1, DLC1, DLG2, DNA2, DNAH14, DNAJC6, DNAJC9, DNM3, DNMT1, DNPH1, DOCK1, DOCK10, DOCK3, DOCK4, DOCK5, DPH6, DPP10, DPYSL3, DSCC1, DST, DTL, DTWD2, DTYMK, DUSP1, DUSP2, DUSP6, DUT, DYNC2H1, DYNLL1, E2F1, E2F7, EBF4, ECT2, EEF1B2, EEPD1, EGR1, EIF3A, EIF5A, ELL2, ELMO1, ELOVL6, ELOVL7, ELP4, EMILIN2, EMP1, EMP3, ENPP2, EPB41L2, EPB41L3, EPSTI1, EREG, ERG, ESR1, ETV3, ETV6, EVI5, EXO1, EXOC6B, EXT1, FAAH2, FABP5, FAM107B, FAM111B, FAM13A, FANCA, FANCC, FANCD2, FANCI, FBXL13, FBXL20, FBXO5, FBXW7, FCER1G, FCGRT, FCHSD2, FECH, FEN1, FER, FERMT3, FGD4, FGFR1, FHIT, FHL1, FIGN, FKBP4, FLT3, FNDC3B, FOS, FOSB, FOSL1, FOSL2, FOXM1, FOXO1, FREM1, FRY, FTH1, FXN, FYB1, GADD45A, GADD45B, GALC, GALNT14, GALNT3, GAPDH, GAS2, GAS7, GATA2, GCNT2, GINS2, GLRX, GLRX5, GLUL, GMNN, GMPR, GNAI1, GNG11, GNG2, GNG7, GPAT3, GPC5, GPC6, GPHN, GPRIN3, GRAMD1B, GRB10, GRK3, GRK5, GSN, GSTP1, GTSE1, GYPC, H1-0, H1-10, H1-2, H1-3, H1-4, H1-5, H2AC11, H2AC12, H2AC16, H2AC17, H2AC20, H2AC6, H2AX, H2AZ1, H3-3B, H3C10, H3C2, H3C4, H4C3, HAVCR2, HBB, HCK, HCST, HDAC9, HDX, HEBP1, HELLS, HEMGN, HERPUD1, HFM1, HGF, HIP1, HIVEP3, HLA-DPA1, HLA-DPB1, HLA-DQA1, HLA-DQB1, HLA-DRA, HLA-DRB1, HLTF, HMBS, HMGA1, HMGB1, HMGB2, HMGN2, HMGN5, HNRNPA2B1, HNRNPAB, HOPX, HPGD, HPGDS, HRH2, HSP90AA1, HSP90AB1, HSP90B1, HSPA5, HSPA8, HSPD1, HSPE1, HSPH1, ICAM1, ID1, ID2, IER2, IER3, IFI27, IFI6, IFIT1, IFIT3, IFITM3, IGF2R, IGFBP2, IGFBP7, IGLL1, IKZF2, IL12RB2, IL1B, IL1RAP, IMMP2L, INCENP, INPP4B, IQCH, IQCJ-SCHIP1, IRF1, ISG15, ISOC2, ITGA2, ITGA9, ITGAL, ITGB2, ITM2C, ITPR2, ITSN1, JAM3, JAML, JUN, JUNB, KAZN, KCNQ5, KCNT2, KHDRBS2, KHDRBS3, KIAA0825, KIAA1328, KIAA1958, KIF11, KIF14, KIF15, KIF20B, KIF23, KIF26B, KIF2C, KIF4A, KIFC1, KIT, KLF2, KLF6, KLHL13, KNL1, KSR1, KYNU, L3MBTL4, LCP1, LDHA, LDLRAD4, LEPR, LGALS1, LHFPL6, LIG1, LITAF, LMNA, LMNB1, LMO4, LPCAT3, LRIG1, LRMDA, LRRC26, LRRC75A, LRRC8C, LSP1, LST1, LTB, LXN, LYAR, LYN, LYZ, MACC1, MAD2L1, MAFF, MAGI2, MAGI3, MAK, MALRD1, MALT1, MAMDC2, MAML2, MAN1A1, MANF, MAP2K1, MAP2K2, MAP3K8, MARCHF3, MARCKS, MARCKSL1, MAST4, MASTL, MBOAT2, MCL1, MCM10, MCM3, MCM4, MCM5, MCM6, MCM7, MCOLN2, MCTP1, MCTP2, MDFIC, MDK, MDM2, MECOM, MED12L, MEF2A, MEF2C, MEIS1, MELK, MGST1, MICAL2, MICOS10, MIF, MIMS2, MINPP1, MIPOL1, MKI67, MLLT3, MMRN1, MMS22L, MND1, MOB1B, MOB3B, MOK, MPC2, MPO, MPP7, MPST, MRPL12, MRPS34, MT-CO2, MT-CO3, MT-ND5, MT1X, MT2A, MTHFD1L, MXD3, MYADM, MYBL2, MYC, MYCN, MYH10, MYLK, MYO1D, MYO1E, MYO1F, MZB1, NAA38, NAALADL2, NAMPT, NASP, NAV1, NBEA, NCALD, NCAPG, NCAPG2, NCAPH, NDC1, NDC80, NDUFS5, NEDD4L, NEDD9, NEGR1, NEK10, NEK11, NFIA, NFIL3, NFKB1, NFKBIA, NFKBIZ, NHSL1, NIBAN1, NKAIN2, NKG7, NLGN1, NME1, NME4, NMNAT3, NOP10, NOS1AP, NPDC1, NPW, NR4A1, NR4A2, NR4A3, NRG4, NRGN, NUCKS1, NUCLEOLIN, NUF2, NUSAP1, OASL, OAT, ODC1, OPHN1, ORC1, ORC6, OSBPL3, OTULINL, P2RY14, P2RY8, PA2G4, PAG1, PALD1, PALM2AKAP2, PAM, PARD3, PARD3B, PARP8, PBX1, PCBP3, PCDH9, PCED1B, PCLAF, PCNA, PCSK5, PDE1A, PDE3B, PDE4B, PDE4D, PDE5A, PDE7A, PDE7B, PDGFD, PDIA6, PDLIM1, PDLIM5, PDZD2, PDZD8, PEAK1, PECAM1, PFN1, PHGDH, PHLDB2, PHTF1, PIEZO2, PIK3AP1, PIK3CD, PIK3R1, PIK3R5, PIP4K2A, PIP5K1B, PITPNC1, PKIA, PKM, PLAC8, PLAGL1, PLAUR, PLCB1, PLCB4, PLD1, PLD4, PLEK, PLIN2, PLS1, PLXDC2, PMAIP1, POLA1, POLE, POLE2, POLQ, POLR2L, POU2F2, PPIA, PPIF, PPM1H, PPM1L, PPP1R12B, PPP1R16B, PPP1R9A, PPP2R2B, PPP2R3A, PRAG1, PRAM1, PRC1, PRDX1, PRDX2, PRELID1, PREX2, PRIM2, PRKAR2B, PRKCA, PRKCB, PRKCE, PRKDC, PRKG1, PRKG2, PRKN, PROM1, PRR11, PRR16, PRSS57, PRTFDC1, PSD3, PSTPIP2, PTH2R, PTK2, PTMA, PTMS, PTPN14, PTPRD, PTPRE, PTPRJ, PTPRM, PTTG1, PUDP, QTMAN, RAB11FIP1, RAB27B, RAB31, RAB32, RACGAP1, RAD51, RAD51AP1, RAD51B, RAN, RANBP1, RANBP17, RAP1GAP2, RAPGEF1, RASA3, RASAL2, RASGRP3, RASSF8, RBL1, RBM47, RBPMS, RCAN3, RCSD1, RETREG1, REXO2, RFX2, RFX3, RFX8, RGCC, RGS18, RHEX, RHOB, RIF1, RIN2, RNASE2, RNF130, RNF150, RNF220, RNLS, RORA, RPL22L1, RPS6KA2, RPS6KA5, RRM1, RRM2, RTTN, RUNX2, RUNX3, RXFP1, S100A10, S100A11, S100A4, S100A6, S100Z, SAE1, SAMD12, SAMD4A, SAMHD1, SAMSN1, SAT1, SBF2, SCD5, SCML4, SCPEP1, SDF2L1, SDK2, SEC24D, SEL1L3, SELL, SEMA3A, SEMA4D, SERPINB1, SERPINB8, SERPINB9, SERPINE2, SFMBT2, SGCZ, SGPP1, SH3BGRL3, SH3BP5, SHCBP1, SHROOM4, SIPA1L1, SKA3, SKAP1, SKI, SLA, SLC12A6, SLC15A4, SLC16A10, SLC1A3, SLC22A15, SLC2A1, SLC2A13, SLC2A3, SLC2A5, SLC38A1, SLC39A11, SLC39A8, SLC40A1, SLC43A2, SLC44A1, SLC66A2, SLC7A5, SLC8A3, SLC9A9, SLCO3A1, SLCO5A1, SMC1A, SMC2, SMC4, SMIM10, SMIM14, SMIM24, SMYD3, SNCA, SNRPG, SNTB1, SOCS3, SOD1, SORBS1, SORL1, SOS1, SOX4, SPC24, SPC25, SPECC1, SPI1, SPINK2, SPIRE1, SPNS3, SPOCK3, SPRED1, SPRED2, SPSB1, SRGAP3, SRGN, SRM, SSX2IP, ST3GAL6, ST6GALNAC3, ST8SIA6, STARD9, STAT1, STAT4, STIL, STK32B, STK33, STMN1, STON2, STPG2, STXBP5, SUMF1, SUPT16H, SUPT3H, SVIL, SYNGR1, SYTL3, TACC3, TAF4B, TAFA2, TAMALIN, TANC1, TANC2, TASL, TBC1D32, TBC1D8, TCF4, TCF7L2, TENT5A, TESC, TEX14, TFDP1, TFPI, TFRC, TGFB1, TGFBR2, THRB, TIAM1, TIGAR, TIMP1, TIPARP, TK1, TLE4, TMEM117, TMEM131L, TMEM141, TMEM14B, TMEM14C, TMEM163, TMEM164, TMPO, TMSB10, TMSB4X, TMTC2, TNFAIP3, TNFAIP8, TNFRSF10C, TNFRSF21, TNFSF13B, TNIK, TOMM40, TOP2A, TOX, TPI1, TPK1, TPM1, TPM4, TPSAB1, TPSB2, TPST1, TPX2, TRERF1, TRH, TRIM2, TRIM24, TROAP, TSC22D3, TSPAN14, TSPAN5, TSPOAP1, TST, TTC27, TTC28, TTC7A, TTK, TTN, TUBA1A, TUBA1B, TUBA1C, TUBB, TUBB4B, TUBB6, TXK, TXNIP, TYMS, TYROBP, UBAC1, UBASH3B, UBE2C, UBE2E2, UBE2S, UBE2T, UGGT2, UHRF1, UNG, UPP1, UROD, UST, VASP, VCL, VIM, VPREB1, VWDE, WDFY3, WDHD1, WDR49, WDR62, WDR76, WRN, WT1, WWC2, WWOX, XKR6, XRCC2, YBX1, ZBTB16, ZBTB20, ZC3H12B, ZC4H2, ZCCHC7, ZEB1, ZEB2, ZFP36, ZFP36L1, ZFP36L2, ZFYVE28, ZGRF1, ZHX3, ZMYND8, ZNF331, ZNF367, ZNF385D, ZNF438, ZNF704, ZNF804A, ZSWIM5, ZWINT
Column: 41588_2026_2751_MOESM4_ESM.xlsx-Table_S23_-_DEA_GMP_IFNa_Active-Supplementary_Table_23_Differential_Gene_Expression_Analysis_-_IFNa-treated_MUT_vs_IFNa-treated_WT

Paper: PMC13754601 (part 12 of 19)
